Gene lists read by software from the paper's tables and supplementary files (Rummagene). Names were converted to human gene symbols, whatever the organism studied; row order is not kept.

Genes (26): ADAM17, BAK1, CASP3, CCL5, CLEC4G, DDX1, DPP4, GPT, HELLS, HLA-C, IFITM1, IFITM3, IFNAR1, IFNG, IL10, IRF3, MAPK14, MASP2, MYOM2, NLRP12, POLD1, PPIA, PTGS2, STAT1, TFR2, TNF
Column: sj-docx-1-gae-10.1177_25168657211039224.docx-1-Gene
Caption: sj-docx-1-gae-10.1177_25168657211039224 – Supplemental material for Association of Asthma and Rhinitis with Epigenetics of Coronavirus Related Genes  Click here for additional data file

Genes (17): CEACAM1, CRP, ERN1, HLA-B, ICAM1, ICAM3, IL10, IL4, MCL1, MX1, MYOM2, NLRP12, SH2D3A, SOCS3, STAT1, TFR2, TNF
Column: sj-docx-1-gae-10.1177_25168657211039224.docx-2-Gene
Caption: sj-docx-1-gae-10.1177_25168657211039224 – Supplemental material for Association of Asthma and Rhinitis with Epigenetics of Coronavirus Related Genes  Click here for additional data file

Genes (17): CEACAM1, CTRL, DPP4, ERN1, GPT, HLA-C, ICAM1, IL4, MBL2, MX1, MYOM2, NLRP12, POLD1, PRIMPOL, SOCS3, STAT1, TFR2
Column: sj-docx-1-gae-10.1177_25168657211039224.docx-3-Gene
Caption: sj-docx-1-gae-10.1177_25168657211039224 – Supplemental material for Association of Asthma and Rhinitis with Epigenetics of Coronavirus Related Genes  Click here for additional data file

Genes (32): ACE, ADA, ADAM17, CASP3, CCL5, CLEC4G, CRP, CXCL9, DDX1, DPP4, ERN1, FURIN, GPT, HLA-B, ICAM3, IL4, IL6, IRF3, MAPK14, MASP2, MBL2, MCL1, MX1, MYOM2, POLD1, PPIA, PRIMPOL, SH2D3A, STAT1, TFR2, TMPRSS2, TNF
Column: sj-docx-1-gae-10.1177_25168657211039224.docx-4-Gene
Caption: sj-docx-1-gae-10.1177_25168657211039224 – Supplemental material for Association of Asthma and Rhinitis with Epigenetics of Coronavirus Related Genes  Click here for additional data file

Paper: PMC8485269
